Gene lists read by software from the paper's tables and supplementary files (Rummagene). Names were converted to human gene symbols, whatever the organism studied; row order is not kept.

Genes (276): HK3 LEO1 DLX2 CDKN2A SORBS2 MAGEA2 CTNNAL1 TRIM28 CSNK2A1 RAD21 IRF7 DUSP3 PDPK1 FOS ADCK5 FOXM1 TP53 HDAC4 MAP3K6 MAST1 YAP1 BAG3 SIN3B PSMD14 PLA2R1 MAPKAPK5 SFN STAT5B BRD7 ERRFI1 MAGOH TNFSF13 SENP1 PTTG1 NFE2L2 PPM1D ETS1 MAP2K3 SYK PIAS4 TGFB1I1 PIK3C2A CCND1 PEBP1 NADK SIX1 NEK4 MAP4K1 MECP2 IL1A KDM5B HDAC1 FXR1 SMURF2 MYLK TYK2 HRAS SIK1 SRC IGFBP6 VEGFA SENP2 AXL HSPA5 NDRG1 NEK1 PSMB5 MOB3A ENDOG NUAK1 DGCR8 ACLY GKN1 KDM4A MAGOHB ASF1A ABI3 P3H1 DDB2 CAVIN1 SUPT5H IGFBP1 HJURP RUVBL2 ITGB4 WWP1 BRCA1 CEBPB CPEB1 LIMA1 UBTD1 CDKN1B ITPK1 EWSR1 TRPM8 TNFSF15 PRPF19 ETS2 SMARCA4 XAF1 ARPC1B CDK6 ASPH PRMT6 ING2 MARCHF5 NANOG TXNIP PRKCH PPM1B IRF5 TBX2 NTN4 BTG3 GNG11 MORC3 PBRM1 CSNK1A1 WT1 TERT MMP9 POU5F1 SNAI1 TFDP1 MCL1 RSL1D1 EHF CCN1 ID4 RB1 PIK3R5 SLC16A7 IGFBP3 SREBF1 STK40 IGFBP5 RNASEL USP1 SRSF1 MVK TACC3 ZMAT3 CDK1 SLC13A3 E2F1 MYC ITSN2 SIRT1 CDK4 LIMK1 SPIN1 PIM1 TMSB4X KSR2 DHX9 PKM MDH1 SENP7 KL SPOP DEK BHLHE40 VENTX RAF1 CBX7 POT1 NINJ1 BCL6 CENPA MAD2L1 WNT16 GLB1 KCNJ12 ATF7IP NEK6 FASTK PEX19 HEPACAM EZH2 CKB IRF3 PDZD2 HSPB2 PDCD10 NOX4 MAP2K2 MXD4 MAP2K7 EPHA3 TPR ITPKB CBX8 PML CHEK1 TXN PATZ1 G6PD DUSP16 WNT2 ID1 OTX2 AURKA PCGF2 TLR3 HMGB1 MAP3K7 AR NR2E1 SMG1 SOX5 CDKN2AIP AGT CXCL1 ATM SERPINE1 ZNF148 TERF2 PDIK1L SOD1 ING1 TFAP4 GATA4 STK32C MAPK12 ALOX15B DHCR24 AKT1 DPY30 MAP2K6 MAP2K1 MATK SIRT6 SOX2 CDK2AP1 MAPK14 BMI1 PRKCD TOP1 FBXO31 SELENOH YPEL3 IFNG CAV1 TP63 WRN SP1 HIVEP1 BLK ZFP36 BRAF PAK4 MCRS1 RBP2 CDK18 AKR1B1 CIP2A CDKN1C BLVRA CDKN2B PMVK AAK1 FOXO3 LGALS3 RBX1 RPS6KA6 PROX1 NOTCH3 PNPT1 SOCS1 CDKN1A CXCL8 GRK6 LATS1 RUNX1 SMARCB1 SGK1
Column: 12935_2021_2358_MOESM10_ESM.xlsx-Table_S3-Table_S3_A_list_of_cellular_senescence-related_genes; 12935_2021_2358_MOESM10_ESM.xlsx-Table_S3-Unnamed_1; 12935_2021_2358_MOESM10_ESM.xlsx-Table_S4-Table_S4_Prognostic_analysis_of_cellular_senescence-related_genes_using_univariate_Cox_regression_analysis
Caption: pattern-related DEGs under a threshold of adj. P < 0.001 (Fig. 3A; Additional file **10**)  Additional file 10: Table S3: A list of cellular senescence-related genes. Table S4: Prognostic analysis of cellular senescence-related genes using univariate Cox regression analysis. Table S5: A list of cellular senescence molecular pattern-related DEGs. Table S6: Prognostic analysis of DEGs using univariate Cox regression analysis

Genes (313): NUF2 FSTL3 MEST DLGAP5 KIFC1 MCM6 FAM184A POLA2 FEN1 DBF4B MYLIP SNRPF ITIH5 TMEM106C SPHK1 CENPU IFRD1 POLQ XRCC2 TRAIP AURKA NSD2 RGCC C5orf34 C1R PIP5KL1 BIRC5 CDCA3 HTR1D CST3 PLK4 CCNE2 ASPM BMAL2 SUOX HPGDS POLE ITGA8 PTTG1 HAS2 SACK1B COA7 SMC4 ZNF724 TTK LIN9 ORC6 E2F2 PLPP4 COXFA4L3 PSAT1 CTSG ZWINT ADAM10 DONSON CENPL KIF20A RRAS POLE2 SUZ12 TM4SF19 MSH6 E2F1 TTC6 KNTC1 PRC1 DENR CSTF3 MPHOSPH9 DSCC1 UBE2T MCM7 ADGRF4 DDX11 TACC3 UNG IL18 TONSL TROAP NCAPG STIL CDCA5 LMNB1 TCF21 CDC7 DBF4 LEPROT RPAP3 DTL PSMC3IP TICRR HJURP RMI2 PLEK2 FOSL1 RANBP1 AURKB RACGAP1 MCM10 CAVIN3 SLC39A14 RND3 TNFSF12 FAM111B C19orf33 CDC20 WDHD1 ITGA5 EZH2 PAICS FANCM EXOSC2 CDC25C SKA2 NEDD4L ZNF367 MCM4 MBIP DNA2 ANKRD65 MCM3 MAP6D1 TMEM108 FBXO5 SQOR LRR1 SASS6 CLPB GEN1 MFAP4 KIF4A CHEK2 RAD54L IL1R2 LOXL2 COL7A1 RFC4 CCDC138 AUNIP CCNF KIF23 PGAM5 CDC25A UMODL1 CMSS1 DNMT3B MCM8 UHRF1 NAA25 SKP2 ESPL1 RFC5 FIRRM SGO1 KPNA2 CCDC90B CBFA2T2 RHOF KIF2C ANAPC7 KCP PCNA UBE2C TMEM158 ATAD2 C4orf46 CHAF1A PARPBP BARD1 SUV39H2 CENPA ITPRIP DSN1 TEDC2 TBC1D31 TAF2 EPHX1 MCM2 MYO19 ATAD5 PRSS3 CYBRD1 GATC TNFAIP6 KIF11 EME1 LAPTM4B PLAC9 FANCA CDK1 SPINDOC CDKN3 FXYD5 TOP2A RFC2 CDC45 MOAP1 SKA1 NCAPD3 ESYT3 SAPCD2 CCDC43 BUB1 RAE1 NDC80 PIF1 STEAP1 DKC1 CHAF1B PSRC1 RBL1 SMOX SPC24 S100A6 FANCB TPX2 NCAPH IQGAP3 SNRPD1 GPSM2 PIMREG LRPPRC E2F8 MT1M CENPE ZGRF1 ZNF620 HELLS C1QTNF6 NEK2 HSPA14 SPAG5 ACKR1 NOP56 KIF14 NCAPG2 BRIX1 SGCA CD1C TRIM15 HSDL1 CARD6 TMBIM1 CKAP5 PTGDS BZW1 CCNB2 PAK1IP1 MYEOV RECQL4 KIF18B XPOT RAD54B ITGB1 MND1 PTPRH PGM2 TUBG1 FIGNL1 TCF19 MIS18A CD109 IRX5 MSH2 LYPD3 CCT3 TIMELESS CAV2 KIF24 SERPINB5 HMGB2 CSE1L RAI2 ARHGEF39 CDT1 MELK GPX8 STMN1 E2F3 POC1A FANCG PKM MYBL2 PPAT HYLS1 ASF1B UNC13B HROB GINS1 CENPI MMP14 DEPDC1 ZC3HC1 NUP107 PLLP C1QTNF7 CX3CR1 VRK1 CDCA8 NKX2-1 TOPBP1 TMPO NUSAP1 MTBP CCNB1 BRIP1 CENPF FOXL1 GINS2 FOXO6 CHEK1 KIF15 FSCN1
Column: 12935_2021_2358_MOESM10_ESM.xlsx-Table_S5-Table_S5_A_list_of_cellular_senescence_molecular_pattern-related_DEGs; 12935_2021_2358_MOESM10_ESM.xlsx-Table_S6-Table_S6_Prognostic_analysis_of_DEGs_using_univariate_Cox_regression_analysis

Paper: PMC8647370
